Source: Rummagene, which extracts columns of genes from supplementary tables. Genes are given as human symbols even where the study used another organism, and not in the table's order.

Genes (6): B4GALT6 CLINT1 PTPN5 REPS1 RUVBL1 SYNJ1
Column: media-6.csv--Unnamed_2066

Genes (6): CBR4 CD163 KLF7 SMIM3 ST3GAL5 VGLL4
Column: media-6.csv--Unnamed_2067

Genes (6): AGBL4 HAUS8 IER3 NUP93 PIK3R3 RUNX1
Column: media-6.csv--Unnamed_2068

Genes (6): B4GALT5 BZW1 CNTNAP1 ORAI1 PLPP1 SYNJ2
Column: media-6.csv--Unnamed_2069

Genes (6): CDC123 CNOT8 ENC1 PLPP3 UBE3C ZBTB45
Column: media-6.csv--Unnamed_2070

Genes (6): ARHGEF7 KCNAB2 MFSD2A PRORP RUNX1T1 TAOK2
Column: media-6.csv--Unnamed_2071

Genes (6): EDEM1 IKBKG NDST3 NPFF RPUSD4 RRP36
Column: media-6.csv--Unnamed_2072

Genes (6): AIFM2 CDK13 GAS7 NHERF2 SPHK1 TRAM2
Column: media-6.csv--Unnamed_2073

Genes (6): C1orf198 DGKZ PDE8B PUM1 SLIT2 SQSTM1
Column: media-6.csv--Unnamed_2074

Genes (6): ADO DGKE ITGBL1 PPP6R2 PSMG1 SGPL1
Column: media-6.csv--Unnamed_2075

Genes (6): CACNA2D4 CDC16 DGKD DHX34 TP63 ZSCAN10
Column: media-6.csv--Unnamed_2076

Genes (6): CST7 FBXO44 JRK NAE1 POMGNT2 ST18
Column: media-6.csv--Unnamed_2077

Genes (6): CBFA2T3 COL27A1 CPNE6 LINGO1 TAX1BP1 ULK2
Column: media-6.csv--Unnamed_2078

Genes (6): FBF1 HSD17B6 KRIT1 MIGA2 PCDHGA8 TADA2B
Column: media-6.csv--Unnamed_2079

Genes (6): EIF2B3 FYRD1 HERPUD1 PAQR8 SKAP1 TBCK
Column: media-6.csv--Unnamed_2080

Genes (6): CPZ DNAH17 EIF2B5 GARRE1 TJAP1 TMTC4
Column: media-6.csv--Unnamed_2081

Genes (6): ABCC11 CPNE3 KL NFATC2IP RTCA USP6NL
Column: media-6.csv--Unnamed_2082

Genes (6): ARHGAP18 BUD31 CEP89 CHST1 EIF4EBP3 FAM131B
Column: media-6.csv--Unnamed_2083

Genes (6): AQR CADPS2 CBX4 MTMR3 RUNX3 ZNF341
Column: media-6.csv--Unnamed_2084

Genes (6): AOPEP GPRIN2 MTMR2 PCDHGB4 RAB9A SHISAL1
Column: media-6.csv--Unnamed_2085

Genes (6): ACTN3 DCHS1 NHERF1 NOS1AP SHANK3 TMEM87B
Column: media-6.csv--Unnamed_2086

Genes (6): CPNE1 KIF3B PTCH2 SLC35B4 TMEM63A ZCCHC3
Column: media-6.csv--Unnamed_2087

Genes (6): AP1G2 ATOH8 KCNK5 MYLK2 ZFYVE9 ZNF646
Column: media-6.csv--Unnamed_2088

Genes (6): ABCB11 AP1M1 PPT2 RAB11FIP3 STRIP1 UTP4
Column: media-6.csv--Unnamed_2089

Genes (6): BCAS1 ENDOU LRP11 NCOA1 SECISBP2L TM9SF2
Column: media-6.csv--Unnamed_2090

Genes (6): COX5A KIAA0408 MICALL1 NUMB SGCE SPRYD3
Column: media-6.csv--Unnamed_2091

Genes (6): CACNA1I CEP104 DYNLL1 FIBCD1 NRXN1 SLX9
Column: media-6.csv--Unnamed_2092

Genes (6): CACNA1H DOCK4 NRXN2 RAB2B RGS8 TNKS
Column: media-6.csv--Unnamed_2093

Genes (6): AGPS ALDH4A1 CACNA1G GRHPR HDAC9 RITA1
Column: media-6.csv--Unnamed_2094

Genes (6): EAF1 HERC3 OTOF SERPINA6 USP34 ZFYVE19
Column: media-6.csv--Unnamed_2095

Genes (6): CCNC CCP110 COG1 DNAJC14 IRS2 ZNRF1
Column: media-6.csv--Unnamed_2096

Genes (6): EIF3A HERC2 HSH2D NKD1 SETD1A TGFBRAP1
Column: media-6.csv--Unnamed_2097

Genes (6): ABHD13 EIF3B HERC1 HS6ST1 LAPTM4A PPFIA3
Column: media-6.csv--Unnamed_2098

Genes (6): BSN EIF3D FOXP2 IFT140 SLC45A3 TIGD5
Column: media-6.csv--Unnamed_2099

Genes (6): ACVRL1 EIF3H MBD4 PPFIBP2 STON2 ZNF536
Column: media-6.csv--Unnamed_2100

Genes (6): CLSTN3 EIF3I HELZ2 RECQL5 SKAP2 TNS4
Column: media-6.csv--Unnamed_2101

Genes (6): CBL CGNL1 FUBP3 KNDC1 PIGS SLK
Column: media-6.csv--Unnamed_2102

Genes (6): CCND2 CNTNAP4 PHACTR2 RELT SLC4A4 TTYH2
Column: media-6.csv--Unnamed_2103

Genes (6): CD81 EIF4G3 ITPRIP SELENOF SYTL1 TOP3B
Column: media-6.csv--Unnamed_2104

Genes (6): AP3D1 CNOT12 HTRA3 RIPOR2 UBASH3B VAMP4
Column: media-6.csv--Unnamed_2105

Genes (6): BTRC CIPC PCDHA9 PPFIBP1 STX11 SYAP1
Column: media-6.csv--Unnamed_2106

Genes (6): BECN1 CCND3 DIXDC1 FBXL20 STARD8 ZRANB2
Column: media-6.csv--Unnamed_2107

Genes (6): AJUBA CBLB P4HA2 SFXN1 TANC1 TBKBP1
Column: media-6.csv--Unnamed_2108

Genes (6): FHDC1 HDAC4 PEA15 SFXN5 TOX2 USP13
Column: media-6.csv--Unnamed_2109

Genes (6): DISP1 HPS4 HYAL2 SNRNP40 SSH2 TOX
Column: media-6.csv--Unnamed_2110

Genes (6): DGAT1 FCN3 FRMD5 NAV3 ORMDL1 SUSD6
Column: media-6.csv--Unnamed_2111

Genes (6): ACTN1 GFM1 JADE3 MED21 NAV1 RANBP3
Column: media-6.csv--Unnamed_2112

Genes (6): B4GALT4 CD151 DNAJC5B NAV2 SACK1A SYTL3
Column: media-6.csv--Unnamed_2113

Genes (6): ABCC10 ARHGAP12 ARHGAP19 B4GALT3 MAPKAPK5 RASSF2
Column: media-6.csv--Unnamed_2114

Genes (6): B4GALT2 FGD3 RAPGEF5 RBM17 SCRT2 TJP2
Column: media-6.csv--Unnamed_2115

Genes (6): ATG16L2 B3GALNT1 BCLAF1 BHLHE40 FADS2 PIGY
Column: media-6.csv--Unnamed_2116

Genes (6): ABCC12 B3GALT2 EIF4A3 MVB12B PIAS1 PPFIA1
Column: media-6.csv--Unnamed_2117

Genes (6): ATG13 B3GALT1 CD86 CDC14B KLHL6 PHYKPL
Column: media-6.csv--Unnamed_2118

Genes (6): CDC14A CYP7B1 SEC16B SERPINH1 SLC43A1 TM9SF4
Column: media-6.csv--Unnamed_2119

Genes (6): ABCC3 KIAA0232 NTN1 SLC35D4 STBD1 TCAP
Column: media-6.csv--Unnamed_2120

Genes (6): DYNC2I2 NOL4 PKP4 PRPF18 TBC1D5 TP53INP1
Column: media-6.csv--Unnamed_2121

Genes (6): CDA CDYL REPS1 THOC5 TMEM116 TRADD
Column: media-6.csv--Unnamed_2122

Genes (6): ABCG2 MBTPS1 PIEZO1 SELENBP1 SMIM3 YARS1
Column: media-6.csv--Unnamed_2123

Genes (6): PDXK PIK3R3 RNF144A SNX4 TNFRSF8 UBE3B
Column: media-6.csv--Unnamed_2124

Genes (6): BMERB1 CNTNAP1 MADD MATR3 SNX3 TNFSF8
Column: media-6.csv--Unnamed_2125

Genes (6): CAV1 ENC1 MED26 PGLYRP1 SNX17 URI1
Column: media-6.csv--Unnamed_2126

Genes (6): CASK CTNNAL1 KCNAB2 MED27 MTSS1 PAPLN
Column: media-6.csv--Unnamed_2127

Genes (6): ADAM19 IKBKG LIMD1 QKI SERTAD2 STK16
Column: media-6.csv--Unnamed_2128

Genes (6): CKAP5 GAS7 GBF1 GLB1L2 ITM2B TMEFF1
Column: media-6.csv--Unnamed_2129

Genes (6): AIM2 DGKZ MAML1 MYOM1 SCARF1 TNFSF18
Column: media-6.csv--Unnamed_2130

Genes (6): CAV2 DGKE KALRN MAP4K4 PHYHIP RIPK1
Column: media-6.csv--Unnamed_2131

Genes (6): CRADD DGKD EIF2AK3 LY6D RSPRY1 TATDN2
Column: media-6.csv--Unnamed_2132

Genes (6): ACYP2 CST7 DPH6 HOMER2 RUNX2 TNFSF13
Column: media-6.csv--Unnamed_2133

Genes (6): CDKL2 COL27A1 HOMER1 MRPL19 SLC25A12 TNFSF12
Column: media-6.csv--Unnamed_2134

Genes (6): ACVR1 ARHGEF6 DAZAP2 FBF1 RUVBL1 TNFSF9
Column: media-6.csv--Unnamed_2135

Genes (6): ADAM23 AKAP7 KLF7 PAQR8 SCRN1 SYT8
Column: media-6.csv--Unnamed_2136

Genes (6): ADAM15 CPZ IL27RA RUNX1 SPOCK2 UBE3D
Column: media-6.csv--Unnamed_2137

Genes (6): ABCC11 ADAM9 CCNG2 IP6K1 PLPP1 SH3BP5
Column: media-6.csv--Unnamed_2138

Genes (6): CDS2 CHST1 PCYT1B PHLDB2 PLPP3 RNF40
Column: media-6.csv--Unnamed_2139

Genes (6): CBX4 CHST3 CTIF PABPC4 RUNX1T1 TMEM250
Column: media-6.csv--Unnamed_2140

Genes (6): CD34 DELE1 NPFF SHISAL1 SNAP23 TAF1C
Column: media-6.csv--Unnamed_2141

Genes (6): AKAP6 CDK13 EFCAB14 KCNH7 NAPG SHANK3
Column: media-6.csv--Unnamed_2142

Genes (6): ATG5 BTBD6 NAPA PDE8B SFI1 ZCCHC3
Column: media-6.csv--Unnamed_2143

Genes (6): GGACT GIT2 MYLK2 PSMG1 ROCK2 TAF1B
Column: media-6.csv--Unnamed_2144

Genes (6): KEAP1 MAPK8IP1 MATN4 STRIP1 TAF1A TP63
Column: media-6.csv--Unnamed_2145

Genes (6): BCAS1 CUL7 JRK MPZL1 RGS9 STX8
Column: media-6.csv--Unnamed_2146

Genes (6): ARHGEF17 CBFA2T3 CHST10 DLK1 MAP3K14 MICALL1
Column: media-6.csv--Unnamed_2147

Genes (6): DNAJC6 FBP2 HSD17B6 PGS1 SLX9 SNX21
Column: media-6.csv--Unnamed_2148

Genes (6): RGS8 SCARB1 SKAP1 SOCS3 TNFRSF10C TRIM14
Column: media-6.csv--Unnamed_2149

Genes (6): AGPS CLIC3 DNAH17 JAKMIP2 PSMF1 TNFRSF10B
Column: media-6.csv--Unnamed_2150

Genes (6): ACTN2 BRSK2 EAF1 KIF23 MELK RTCA
Column: media-6.csv--Unnamed_2151

Genes (6): DNAJC14 EIF4EBP3 SUCLG2 TBX4 UNC5A ZEB2
Column: media-6.csv--Unnamed_2152

Genes (6): HIP1R NKD1 RUNX3 SLC4A7 SUCLG1 TESPA1
Column: media-6.csv--Unnamed_2153

Genes (6): OTULIN PCDHGB4 PPFIA3 SLC4A8 TRIM24 ZBTB24
Column: media-6.csv--Unnamed_2154

Genes (6): DCHS1 IL36R KLHL13 PLEKHM1 SCARB2 SLC45A3
Column: media-6.csv--Unnamed_2155

Genes (6): BAZ1B ELMO1 IL18R1 MAGED1 PTCH2 STON2
Column: media-6.csv--Unnamed_2156

Genes (6): CCIN GAB2 HELZ2 KCNK5 RPH3AL TP53I13
Column: media-6.csv--Unnamed_2157

Genes (6): ABCB11 ADAMTS4 C2CD5 CDKL1 KNDC1 ZNF616
Column: media-6.csv--Unnamed_2158

Genes (6): ADAMTS2 BANF1 CNTNAP4 NCOA1 RUSC2 THAP3
Column: media-6.csv--Unnamed_2159

Genes (6): ADAMTS1 DCAF5 EXOC3L2 FARP2 ITPRIP NUMB
Column: media-6.csv--Unnamed_2160

Genes (6): CNOT12 DYNLL1 FER1L5 FGF18 FXR2 KIAA0319
Column: media-6.csv--Unnamed_2161

Genes (6): CIPC CTU1 DPM2 PPP1R26 SPTLC2 TNKS
Column: media-6.csv--Unnamed_2162

Genes (6): ALDH4A1 DIXDC1 GDF15 INPP4B LRIG2 SEMA5A
Column: media-6.csv--Unnamed_2163

Genes (6): LIN7A MED24 MED30 SERPINA6 TANC1 TBPL1
Column: media-6.csv--Unnamed_2164

Genes (6): CD38 FHDC1 IQGAP1 IRS2 MAGI2 MCFD2
Column: media-6.csv--Unnamed_2165

Genes (6): BMF EIF3A NPEPPS NRP2 SSH2 TRIL
Column: media-6.csv--Unnamed_2166

Genes (6): EIF3B FCN3 NRP1 SCAMP1 SPAG9 TRIM66
Column: media-6.csv--Unnamed_2167

Genes (6): BTAF1 EIF3D GFM1 KYAT1 TECR TOMM70
Column: media-6.csv--Unnamed_2168

Genes (6): DNAJC5B EIF3H ERI1 SETDB1 SYNGAP1 TMEM59
Column: media-6.csv--Unnamed_2169

Genes (6): CD84 EIF3I ENTPD1 LRBA MAPKAPK5 SH2D2A
Column: media-6.csv--Unnamed_2170

Genes (6): AREL1 BAG3 CBL GMPS PSTPIP2 SCRT2
Column: media-6.csv--Unnamed_2171

Genes (6): BHLHE40 PTGES SCRN2 SEC24D SLC4A4 TMEM11
Column: media-6.csv--Unnamed_2172

Genes (6): EIF4G3 FCHSD2 PIAS1 PSTPIP1 SOCS2 TP53I11
Column: media-6.csv--Unnamed_2173

Genes (6): CDC14B EI24 GGH GPRC5A TLK1 VAMP4
Column: media-6.csv--Unnamed_2174

Genes (6): CDC14A CFLAR ENTPD2 STX11 URB1 YIF1B
Column: media-6.csv--Unnamed_2175

Genes (6): BECN1 CCN4 MLIP TCAP TP53I3 ZC3H11A
Column: media-6.csv--Unnamed_2176

Genes (6): CBLB NRG2 PROM1 PRPF18 SHF TOX4
Column: media-6.csv--Unnamed_2177

Genes (6): ATP5MF CDC5L DUOXA1 KSR1 PEA15 THOC5
Column: media-6.csv--Unnamed_2178

Genes (6): ANKRD13A HYAL2 MRPL33 STPG1 YARS1 ZBTB39
Column: media-6.csv--Unnamed_2179

Genes (6): DGAT1 MACROH2A1 MAP7 PDXK TBC1D4 TSC22D1
Column: media-6.csv--Unnamed_2180

Genes (6): ACTN1 ASAP2 ENTPD3 MADD NFS1 OSBPL2
Column: media-6.csv--Unnamed_2181

Genes (6): B4GALT4 CAV1 H6PD NR1I2 PRC1 RHOBTB1
Column: media-6.csv--Unnamed_2182

Genes (6): B4GALT3 BCAR1 CASK FCGBP MCU ZBED4
Column: media-6.csv--Unnamed_2183

Genes (6): B4GALT2 GTPBP1 PROZ SLC7A6 STK16 TELO2
Column: media-6.csv--Unnamed_2184

Genes (6): B3GALNT1 CEP41 SLC13A2 TECPR2 TMEFF1 WHR1
Column: media-6.csv--Unnamed_2185

Genes (6): B3GALT2 CCKAR GTF2IRD1 PAPSS2 SCARF1 SV2B
Column: media-6.csv--Unnamed_2186

Genes (6): B3GALT1 CAV2 CDC6 ENTPD5 LDB1 PAPSS1
Column: media-6.csv--Unnamed_2187

Genes (6): LY6D NR1D1 PER3 SERPINH1 STARD13 SV2A
Column: media-6.csv--Unnamed_2188

Genes (6): ABCC3 PER2 PIAS2 RUNX2 SPAG6 SRGAP3
Column: media-6.csv--Unnamed_2189

Genes (6): BABAM2 COX19 MRC2 NOL4 SLC25A12 SYNJ1
Column: media-6.csv--Unnamed_2190

Genes (6): CDC42BPB MAP3K6 RBM19 RUVBL1 ST3GAL5 TRADD
Column: media-6.csv--Unnamed_2191

Genes (6): IER3 KLF7 MBTPS1 SGSM2 SOX13 ZNF486
Column: media-6.csv--Unnamed_2192

Genes (6): PPP1R3E PREPL RABGAP1L RUNX1 SNX4 SYNJ2
Column: media-6.csv--Unnamed_2193

Genes (6): ARHGEF7 CREB5 LRSAM1 PLPP1 SNX3 TMCC2
Column: media-6.csv--Unnamed_2194

Genes (6): ARHGAP44 ASH2L MAD2L1BP PLPP3 RRP36 URI1
Column: media-6.csv--Unnamed_2195

Genes (6): ARNT2 CLDN10 CTNNAL1 PRDX6 RUNX1T1 SPHK1
Column: media-6.csv--Unnamed_2196

Genes (6): ADAM19 CLDN8 FAM20B NPFF SQSTM1 WTAP
Column: media-6.csv--Unnamed_2197

Genes (6): AKAP12 CDK13 CLDN6 GBF1 NCAPD2 SGPL1
Column: media-6.csv--Unnamed_2198

Genes (5): CDC16 MYOM1 PDE8B PYGO2 RNF10
Column: media-6.csv--Unnamed_2199

Genes (6): CD44 IQSEC1 LDB2 NAE1 PSMG1 RIPK1
Column: media-6.csv--Unnamed_2200

Genes (6): CD47 CLDN9 CRADD TAX1BP1 TP63 ZBTB40
Column: media-6.csv--Unnamed_2201

Genes (6): JRK KRIT1 NCOR1 TNFSF13 ZBTB5 ZNF598
Column: media-6.csv--Unnamed_2202

Genes (6): CBFA2T3 EIF2B3 MFN2 NCOR2 SPOCD1 TNFSF12
Column: media-6.csv--Unnamed_2203

Genes (6): EIF2B5 HSD17B6 JOSD1 MTRF1 SPSB3 TNFSF9
Column: media-6.csv--Unnamed_2204

Genes (6): ADAM23 CDC25A CPNE3 IL33 SKAP1 TRAF4
Column: media-6.csv--Unnamed_2205

Genes (6): ABCG1 ADAM15 BUD31 DNAH17 HELZ ZNF697
Column: media-6.csv--Unnamed_2206

Genes (6): ADAM9 CELSR1 MTMR3 PKMYT1 PUM3 RTCA
Column: media-6.csv--Unnamed_2207

Genes (6): CDS2 DCLRE1A EIF4EBP3 LMTK1 MTMR2 PIGQ
Column: media-6.csv--Unnamed_2208

Genes (6): ACTN3 CDC25B ESAM PABPC4 RGS6 RUNX3
Column: media-6.csv--Unnamed_2209

Genes (6): ADCK2 CD53 CPNE1 PCDHGB4 SNAP23 XYLB
Column: media-6.csv--Unnamed_2210

Genes (6): AP1G2 DCHS1 NAPG NUP155 OXSR1 USP14
Column: media-6.csv--Unnamed_2211

Genes (6): AP1M1 NAPA PTCH2 TESMIN WDR1 ZNF251
Column: media-6.csv--Unnamed_2212

Genes (6): AMMECR1 ENDOU FEZ2 GGACT KCNK5 USP2
Column: media-6.csv--Unnamed_2213

Genes (6): ABCB11 CACNA1I FEZ1 KIFC2 MATN4 MVP
Column: media-6.csv--Unnamed_2214

Genes (6): ARHGEF10 CACNA1H CREB3L1 NCOA1 RGS9 SLC23A1
Column: media-6.csv--Unnamed_2215

Genes (6): ACVR1B CACNA1G DLK1 IKBKE NUMB TNFSF15
Column: media-6.csv--Unnamed_2216

Genes (6): DYNLL1 FBP2 HERC3 SH3PXD2A THRAP3 USP10
Column: media-6.csv--Unnamed_2217

Genes (6): CCNC FMNL3 MED12 MICAL2 TNFRSF10C TNKS
Column: media-6.csv--Unnamed_2218

Genes (6): ALDH4A1 CERS5 FNIP1 HERC2 NR1I3 TNFRSF10B
Column: media-6.csv--Unnamed_2219

Genes (6): ACTN2 DPP9 HERC1 NR1H4 PPM1F SERPINA6
Column: media-6.csv--Unnamed_2220

Genes (6): BSN IRS2 NUP153 RALGPS1 RGN SUCLG2
Column: media-6.csv--Unnamed_2221

Genes (6): CD58 EIF3A MBD4 MTMR7 NR1D2 SUCLG1
Column: media-6.csv--Unnamed_2222

Genes (6): EIF3B MTA1 PLCH2 RBX1 SKAP2 TRIM24
Column: media-6.csv--Unnamed_2223

Genes (6): CDC42 EIF3D FUBP3 IL36R L3MBTL4 SKIC3
Column: media-6.csv--Unnamed_2224

Genes (6): ATP6V0D1 CCND2 EIF3H FGFBP1 HS2ST1 IL18R1
Column: media-6.csv--Unnamed_2225

Genes (6): CCIN EIF3I REC8 SEC22C TOP3B TTLL4
Column: media-6.csv--Unnamed_2226

Genes (6): AP3D1 CBL CDKL1 DMTF1 SCARF2 SOCS5
Column: media-6.csv--Unnamed_2227

Genes (6): BANF1 BTRC MDC1 PPP4R1 SLC16A5 SLC4A4
Column: media-6.csv--Unnamed_2228

Genes (6): CCND3 CDH1 DCAF5 EIF4G3 IQCB1 SLC16A4
Column: media-6.csv--Unnamed_2229

Genes (6): FGF18 P4HA2 PTBP3 SLC16A3 VAMP4 ZNF516
Column: media-6.csv--Unnamed_2230

Genes (5): CD59 DPM2 PDLIM1 STX11 USP13
Column: media-6.csv--Unnamed_2231

Genes (5): BECN1 CNOT9 HPS4 INPP4B LPIN2
Column: media-6.csv--Unnamed_2232

Genes (5): CBLB LIN7A MARF1 NAV3 SLC39A13
Column: media-6.csv--Unnamed_2233

Genes (5): EIF5B IQGAP1 NAV2 P2RX6 PEA15
Column: media-6.csv--Unnamed_2234

Genes (5): ABCC10 HYAL2 IPO13 NRP2 TMEM259
Column: media-6.csv--Unnamed_2235

Genes (5): AIFM1 DGAT1 FGD3 NRP1 SDC3
Column: media-6.csv--Unnamed_2236

Genes (5): ACTN1 DERL3 KYAT1 MVB12B SLC25A44
Column: media-6.csv--Unnamed_2237

Genes (5): B4GALT4 KCNQ4 KLHL6 SYNGAP1 TTI1
Column: media-6.csv--Unnamed_2238

Genes (5): B4GALT2 DEPDC5 GMPS RRP9 STBD1
Column: media-6.csv--Unnamed_2240

Genes (5): ANKRD40 B3GALNT1 DYNC2I2 KDM4A TMEM11
Column: media-6.csv--Unnamed_2241

Genes (5): B3GALT2 N4BP1 SOCS2 TMEM116 UAP1L1
Column: media-6.csv--Unnamed_2242

Genes (5): ARHGEF1 B3GALT1 CLINT1 GGH SELENBP1
Column: media-6.csv--Unnamed_2243

Genes (5): CBFA2T2 CFLAR SERPINH1 UBE3B VGLL4
Column: media-6.csv--Unnamed_2244

Genes (5): ABCC3 ATG12 BMERB1 CCN4 NUP93
Column: media-6.csv--Unnamed_2245

Genes (5): NOL4 PGLYRP1 PROM1 SESTD1 UBE3C
Column: media-6.csv--Unnamed_2246

Genes (5): KSR1 PAPLN PRORP SYNGR3 TRADD
Column: media-6.csv--Unnamed_2247

Genes (5): ANKRD13A EDEM1 LIMD1 MBTPS1 RCCD1
Column: media-6.csv--Unnamed_2248

Genes (5): GLB1L2 SNX4 SYNGR2 TRAM2 TSC22D1
Column: media-6.csv--Unnamed_2249

Genes (5): ASAP2 PUM1 RNF185 SNX3 TNFSF18
Column: media-6.csv--Unnamed_2250

Genes (5): KLC4 NR1I2 PKDCC PPP6R2 URI1
Column: media-6.csv--Unnamed_2251

Genes (5): CTDP1 CTNNAL1 DHX34 FCGBP KALRN
Column: media-6.csv--Unnamed_2252

Genes (5): ADAM19 COL23A1 PROZ RSPRY1 ST18
Column: media-6.csv--Unnamed_2253

Genes (5): DPH6 GBF1 PLXNA4 ULK2 WHR1
Column: media-6.csv--Unnamed_2254

Genes (5): CCKAR CDKL2 MYOM1 PCDHGA8 RASL10B
Column: media-6.csv--Unnamed_2255

Genes (5): ACVR1 CHURC1 HERPUD1 LDB1 RIPK1
Column: media-6.csv--Unnamed_2256

Genes (5): CRADD DEPDC7 GARRE1 PER3 SYT8
Column: media-6.csv--Unnamed_2257

Genes (5): NEXN PER2 TNFSF13 UBE3D USP6NL
Column: media-6.csv--Unnamed_2258

Genes (5): AQR ATPAF2 CCNG2 SYNJ1 TNFSF12
Column: media-6.csv--Unnamed_2259

Genes (5): EBAG9 GPRIN2 PHLDB2 ST3GAL5 TNFSF9
Column: media-6.csv--Unnamed_2260

Genes (5): ADAM23 IER3 NLRP12 NOS1AP TMEM250
Column: media-6.csv--Unnamed_2261

Genes (5): ADAM15 MYADM SYNJ2 TAF1C TMEM63A
Column: media-6.csv--Unnamed_2262

Genes (5): ADAM9 CDC123 CENPL KCNH7 ZNF646
Column: media-6.csv--Unnamed_2263

Genes (5): ARHGEF7 CDS2 RAB11FIP3 SMDT1 TAF1B
Column: media-6.csv--Unnamed_2264

Genes (5): EFCAB11 PABPC4 RRP36 SCAF11 SECISBP2L
Column: media-6.csv--Unnamed_2265

Genes (5): DOCK4 MYOM2 SNAP23 SPHK1 TAF1A
Column: media-6.csv--Unnamed_2266

Genes (5): HDAC9 IL33R MPZL1 NAPG SQSTM1
Column: media-6.csv--Unnamed_2267

Genes (5): MAP3K14 NAPA SGPL1 USP34 YTHDC1
Column: media-6.csv--Unnamed_2268

Genes (5): CCP110 CDC16 GGACT MIDEAS SNX21
Column: media-6.csv--Unnamed_2269

Genes (5): MAP3K13 MATN4 NAE1 SETD1A SOCS3
Column: media-6.csv--Unnamed_2270

Genes (5): CABLES1 CLIC3 IFT140 RGS9 TAX1BP1
Column: media-6.csv--Unnamed_2271

Genes (5): BRSK2 DLK1 KRIT1 OSMR ZNF536
Column: media-6.csv--Unnamed_2272

Genes (5): CLSTN3 EIF2B3 FBP2 MYLK3 UNC5A
Column: media-6.csv--Unnamed_2273

Genes (5): ARHGEF2 EIF2B5 HIP1R SLK TNFRSF10C
Column: media-6.csv--Unnamed_2274

Genes (5): CPNE3 OTULIN PHACTR2 RASSF9 TNFRSF10B
Column: media-6.csv--Unnamed_2275

Genes (5): ACTN2 BUD31 CD81 EXOC3L4 KLHL13
Column: media-6.csv--Unnamed_2276

Genes (5): BAZ1B MTMR3 RIPOR2 SUCLG2 WDR20
Column: media-6.csv--Unnamed_2277

Genes (5): CALML4 MTMR2 PCDHA9 SUCLG1 TP53I13
Column: media-6.csv--Unnamed_2278

Genes (5): ACTN3 RFT1 STARD8 TRIM24 ZNF616
Column: media-6.csv--Unnamed_2279

Genes (5): CPNE1 IL36R SLC24A1 TBKBP1 THAP3
Column: media-6.csv--Unnamed_2280

Genes (5): AP1G2 EXOC3L2 HDAC4 IL18R1 TTC5
Column: media-6.csv--Unnamed_2281

Genes (5): AP1M1 CCIN FDXACB1 FER1L5 TOX
Column: media-6.csv--Unnamed_2282

Genes (5): CD247 CDKL1 CTU1 ENDOU LZTS3
Column: media-6.csv--Unnamed_2283

Genes (5): BANF1 COG7 FAM110B SGCE SUSD6
Column: media-6.csv--Unnamed_2284

Genes (5): CACNA1I DCAF5 JADE3 KCNAB3 SEMA5A
Column: media-6.csv--Unnamed_2285

Genes (5): CACNA1H CD151 DCLK1 FGF18 MED30
Column: media-6.csv--Unnamed_2286

Genes (5): CACNA1G DPM2 RASSF2 SLC25A51 TMEM41A
Column: media-6.csv--Unnamed_2287

Genes (5): HERC3 INPP4B MCFD2 RAPGEF5 ZMYM4
Column: media-6.csv--Unnamed_2288

Genes (5): BCLAF1 BMF CCNC LIN7A LRRFIP1
Column: media-6.csv--Unnamed_2289

Genes (5): EIF4A3 HERC2 IQGAP1 LRRFIP2 SPAG9
Column: media-6.csv--Unnamed_2290

Genes (5): ATG13 BTAF1 HERC1 INTS4 NRP2
Column: media-6.csv--Unnamed_2291

Genes (5): BSN ERI1 NRP1 OXNAD1 TM9SF4
Column: media-6.csv--Unnamed_2292

Genes (5): KYAT1 LGI1 MBD4 SH2D2A TBC1D5
Column: media-6.csv--Unnamed_2293

Genes (5): AURKB CDA PSTPIP2 SKAP2 SYNGAP1
Column: media-6.csv--Unnamed_2294

Genes (5): CD84 FUBP3 PIEZO1 SCRN2 XPR1
Column: media-6.csv--Unnamed_2295

Genes (5): CCND2 GMPS LARGE1 PSTPIP1 RNF144A
Column: media-6.csv--Unnamed_2296

Genes (5): GPRC5A MTSS2 SNX17 TMEM11 TOP3B
Column: media-6.csv--Unnamed_2297

Genes (5): AP3D1 KIAA0586 SOCS2 TMEM88 YIF1B
Column: media-6.csv--Unnamed_2298

Genes (5): BTRC GGH MLIP MTSS1 VAPB
Column: media-6.csv--Unnamed_2299

Genes (5): CCND3 CFLAR PTDSS1 SHF VAPA
Column: media-6.csv--Unnamed_2300

Genes (5): CCN4 CD5L P4HA2 SERTAD2 STPG1
Column: media-6.csv--Unnamed_2301

Genes (5): CKAP5 MAP7 MYO18A PROM1 USP13
Column: media-6.csv--Unnamed_2302

Genes (5): HPS4 KSR1 MAGI1 MAML1 NFS1
Column: media-6.csv--Unnamed_2303

Genes (5): ANKRD13A NAV3 PRC1 RCSD1 TATDN2
Column: media-6.csv--Unnamed_2304

Genes (5): ACYP2 DLGAP2 MCU NAV1 TSC22D1
Column: media-6.csv--Unnamed_2305

Genes (5): ASAP2 DLGAP1 MRPL19 NAV2 SLC7A6
Column: media-6.csv--Unnamed_2306

Genes (5): ABCC10 CAPN13 DAZAP2 NR1I2 SLC13A2
Column: media-6.csv--Unnamed_2307

Genes (5): FCGBP FGD3 GLYATL1 PAPSS2 SCRN1
Column: media-6.csv--Unnamed_2308

Genes (5): ATG16L2 PAPSS1 PROZ SPOCK2 TMEM132C
Column: media-6.csv--Unnamed_2309

Genes (5): CD6 IP6K1 MVB12B STARD13 WHR1
Column: media-6.csv--Unnamed_2310

Genes (5): CCKAR PIAS2 RAB11B RNF40 SEC16B
Column: media-6.csv--Unnamed_2311

Genes (5): COX19 CTIF LDB1 STBD1 TMEM129
Column: media-6.csv--Unnamed_2312

Genes (5): DELE1 DLG5 DYNC2I2 MAP3K6 PER3
Column: media-6.csv--Unnamed_2313

Genes (5): PER2 SFI1 STRADA TMEM116 ZNF486
Column: media-6.csv--Unnamed_2314

Genes (5): CRB3 GIT2 PPP1R3E SELENBP1 SYNJ1
Column: media-6.csv--Unnamed_2315

Genes (5): BMERB1 CCPG1 KEAP1 LRSAM1 ST3GAL5
Column: media-6.csv--Unnamed_2316

Genes (5): ASH2L IER3 PGLYRP1 PXYLP1 TSC22D2
Column: media-6.csv--Unnamed_2317

Genes (5): CLDN10 CUL7 MRRF PAPLN SYNJ2
Column: media-6.csv--Unnamed_2318

Genes (5): ARHGEF17 CDC123 CLDN8 LIMD1 NOG
Column: media-6.csv--Unnamed_2319

Genes (5): ARHGEF7 CHMP4C CLDN6 DNAJC6 GLB1L2
Column: media-6.csv--Unnamed_2320

Genes (5): DHRS3 PYGO2 RRP36 TNFSF18 TRIM14
Column: media-6.csv--Unnamed_2321

Genes (5): KLC4 LDB2 MELK SPECC1 SPHK1
Column: media-6.csv--Unnamed_2322

Genes (5): CLDN9 KALRN NUMBL SQSTM1 ZEB2
Column: media-6.csv--Unnamed_2323

Genes (5): CACNA2D2 RSPRY1 SGPL1 TESPA1 ZNF598
Column: media-6.csv--Unnamed_2324

Genes (5): AIMP1 CDC16 DPH6 SPSB3 ZBTB24
Column: media-6.csv--Unnamed_2325

Genes (5): BICDL1 CDKL2 IL33 NAE1 PLEKHM1
Column: media-6.csv--Unnamed_2326

Genes (5): ACVR1 ELMO1 TAX1BP1 TSPOAP1 ZNF697
Column: media-6.csv--Unnamed_2327

Genes (5): FANK1 GAB2 KRIT1 PKMYT1 SYT8
Column: media-6.csv--Unnamed_2328

Genes (5): C2CD5 EIF2B3 G6PC3 PIGQ UBE3D
Column: media-6.csv--Unnamed_2329

Genes (5): CCNG2 EIF2B5 ESAM FARP2 MFHAS1
Column: media-6.csv--Unnamed_2330

Genes (5): ADCK2 ASB16 CPNE3 KIAA0319 PHLDB2
Column: media-6.csv--Unnamed_2331

Genes (5): BUD31 DHX57 MOB1B PPP1R26 TMEM250
Column: media-6.csv--Unnamed_2332

Genes (5): LRIG2 MTMR3 PDLIM7 TAF1C USP14
Column: media-6.csv--Unnamed_2333

Genes (5): KCNH7 MED24 MTMR2 TIMM50 ZNF251
Column: media-6.csv--Unnamed_2334

Genes (5): ACTN3 BTBD6 MAGI2 MAPKAPK2 USP2
Column: media-6.csv--Unnamed_2335

Genes (5): CPNE1 CYTH3 KIFC2 TRIL TSPAN18
Column: media-6.csv--Unnamed_2336

Genes (5): AP1G2 CREB3L1 MGME1 TAF1B TOMM70
Column: media-6.csv--Unnamed_2337

Genes (5): ACVR1B AP1M1 CYTH1 SETDB1 TAF1A
Column: media-6.csv--Unnamed_2338

Genes (5): AREL1 DTD1 ENDOU MPZL1 USP10
Column: media-6.csv--Unnamed_2339

Genes (5): FMNL3 ITGB1BP1 MAP3K14 SEC24D SGCE
Column: media-6.csv--Unnamed_2340

Genes (5): ARRDC1 CACNA1I CERS5 FCHSD2 SNX21
Column: media-6.csv--Unnamed_2341

Genes (5): CACNA1H DPH7 DPP9 SOCS3 TLK1
Column: media-6.csv--Unnamed_2342

Genes (5): CACNA1G CLIC3 DNER RGN URB1
Column: media-6.csv--Unnamed_2343

Genes (5): BCL7C BRSK2 HERC3 MTMR7 ZC3H11A
Column: media-6.csv--Unnamed_2344

Genes (5): BPIFB1 CCNC MTA1 TOX4 UNC5A
Column: media-6.csv--Unnamed_2345

Genes (5): CDC5L DRC1 HERC2 HIP1R L3MBTL4
Column: media-6.csv--Unnamed_2346

Genes (5): ATP6V0D1 COPB2 HERC1 OTULIN ZBTB39
Column: media-6.csv--Unnamed_2347

Genes (5): BSN KLHL13 SEC22C TBC1D4 WDR46
Column: media-6.csv--Unnamed_2348

Genes (5): BAZ1B MBD4 OSBPL2 SCARF2 ZBTB22
Column: media-6.csv--Unnamed_2349

Genes (5): CD9 RHOBTB1 SKAP2 SLC16A5 TP53I13
Column: media-6.csv--Unnamed_2350

Genes (5): FUBP3 SLC16A4 ZBED4 ZNF276 ZNF616
Column: media-6.csv--Unnamed_2351

Genes (5): CCND2 EXOC3L2 GPR37L1 SLC16A3 TELO2
Column: media-6.csv--Unnamed_2352

Genes (5): FER1L5 PDLIM1 REEP6 TECPR2 TOP3B
Column: media-6.csv--Unnamed_2353

Genes (5): ADGRG1 AP3D1 CNOT9 CTU1 SV2B
Column: media-6.csv--Unnamed_2354

Genes (5): BTRC CDC6 FAM110B SLC39A13 UBE2Q2
Column: media-6.csv--Unnamed_2355

Genes (5): CCND3 GPR52 P2RX6 SEMA5A SV2A
Column: media-6.csv--Unnamed_2356

Genes (5): MED30 MSANTD3 P4HA2 S1PR2 SRGAP3
Column: media-6.csv--Unnamed_2357

Genes (5): ADAMTSL1 MRC2 R3HDM4 TMEM41A USP13
Column: media-6.csv--Unnamed_2358

Genes (5): AIFM1 HPS4 MCFD2 RBM19 SRSF11
Column: media-6.csv--Unnamed_2359

Genes (5): BMF DERL3 NAV3 PEX11G SGSM2
Column: media-6.csv--Unnamed_2360

Genes (5): ACVR2B KCNQ4 NAV1 RABGAP1L SPAG9
Column: media-6.csv--Unnamed_2361

Genes (5): ARHGAP44 B3GNT7 BTAF1 DDX60L NAV2
Column: media-6.csv--Unnamed_2362

Genes (5): FAM20B FGD3 RRP9 SH2D2A SOCS6
Column: media-6.csv--Unnamed_2364

Genes (5): ANKRD40 ATG16L2 NCAPD2 NEURL3 PSTPIP2
Column: media-6.csv--Unnamed_2365

Genes (5): KCNG4 MVB12B RNF10 SCRN2 UAP1L1
Column: media-6.csv--Unnamed_2366

Genes (5): ARHGEF1 ASIC3 IQSEC1 PSTPIP1 SEC16B
Column: media-6.csv--Unnamed_2367

Genes (5): CBFA2T2 GPRC5A KCNB2 STBD1 ZBTB40
Column: media-6.csv--Unnamed_2368

Genes (5): ATG12 DYNC2I2 ORAI3 YIF1B ZBTB5
Column: media-6.csv--Unnamed_2369

Genes (5): LPGAT1 MLIP MMP20 SESTD1 TMEM116
Column: media-6.csv--Unnamed_2370

Genes (5): BTF3L4 DUOXA1 MFN2 OLFM2 SELENBP1
Column: media-6.csv--Unnamed_2371

Genes (5): BMERB1 JOSD1 NREP STPG1 SYNGR3
Column: media-6.csv--Unnamed_2372

Genes (5): CDC25A MAP7 PGLYRP1 PTER RCCD1
Column: media-6.csv--Unnamed_2373

Genes (5): HELZ NFS1 PAPLN SYNGR2 TRIP12
Column: media-6.csv--Unnamed_2374

Genes (5): LIMD1 PRC1 PUM3 RNF185 TRIP11
Column: media-6.csv--Unnamed_2375

Genes (5): GLB1L2 MCU P2RY14 PGAP3 PKDCC
Column: media-6.csv--Unnamed_2376

Genes (5): CTDP1 DCLRE1A SLC7A6 TNFSF18 TRIP10
Column: media-6.csv--Unnamed_2377

Genes (5): CDC25B COL23A1 KLC4 ODAD1 SLC13A2
Column: media-6.csv--Unnamed_2378

Genes (5): DLEC1 KALRN PAPSS2 PCED1B TRIP4
Column: media-6.csv--Unnamed_2379

Genes (5): ANKRD44 GTF3C4 PAPSS1 RSPRY1 XYLB
Column: media-6.csv--Unnamed_2380

Genes (5): B4GALT6 DPH6 OXSR1 PLXNA4 STARD13
Column: media-6.csv--Unnamed_2381

Genes (5): CD163 CDKL2 PIAS2 RASL10B WDR1
Column: media-6.csv--Unnamed_2382

Genes (5): ACVR1 CHURC1 COX19 HAUS8 HS3ST4
Column: media-6.csv--Unnamed_2383

Genes (5): B4GALT5 DEPDC7 HS3ST3B1 SYT8 ZNF486
Column: media-6.csv--Unnamed_2384

Genes (5): CNOT8 MVP NEXN PPP1R3E UBE3D
Column: media-6.csv--Unnamed_2385

Genes (5): ATPAF2 CCNG2 LRSAM1 SLC23A2 TAOK2
Column: media-6.csv--Unnamed_2386

Genes (5): CCDC126 EBAG9 NDST3 PHLDB2 SLC23A1
Column: media-6.csv--Unnamed_2387

Genes (5): ASH2L NHERF2 NLRP12 TMEM250 TNFSF15
Column: media-6.csv--Unnamed_2388

Genes (5): CLDN10 MYADM SLIT2 TAF1C THRAP3
Column: media-6.csv--Unnamed_2389

Genes (5): CENPL CLDN8 ITGBL1 KCNH7 MED12
Column: media-6.csv--Unnamed_2390

Genes (5): BTBD6 CACNA2D4 CLDN6 NR1I3 SMDT1
Column: media-6.csv--Unnamed_2391

Genes (5): FBXO44 NR1H4 PYGO2 SCAF11 TSPAN18
Column: media-6.csv--Unnamed_2392

Genes (5): CPNE6 LDB2 MYOM2 NUP153 TAF1B
Column: media-6.csv--Unnamed_2393

Genes (5): CLDN9 IL33R NR1D2 TADA2B TAF1A
Column: media-6.csv--Unnamed_2394

Genes (5): MPZL1 RBX1 SPOCD1 TBCK YTHDC1
Column: media-6.csv--Unnamed_2395

Genes (5): CDC42 MAP3K14 MIDEAS SPSB3 TJAP1
Column: media-6.csv--Unnamed_2396

Genes (5): DOP1B IL33 KL MAP3K13 SNX21
Column: media-6.csv--Unnamed_2397

Genes (5): ARHGAP18 CABLES1 FGFBP1 SOCS3 ZNF697
Column: media-6.csv--Unnamed_2398

Genes (5): CADPS2 CLIC3 NXPE3 PKMYT1 REC8
Column: media-6.csv--Unnamed_2399

Genes (5): BRSK2 DMTF1 OSMR PIGQ RAB9A
Column: media-6.csv--Unnamed_2400

Genes (5): ESAM MYLK3 NHERF1 PPP4R1 UNC5A
Column: media-6.csv--Unnamed_2401

Genes (5): ADCK2 ARHGEF2 CDH1 HIP1R KIF3B
Column: media-6.csv--Unnamed_2402

Genes (5): DHX57 OTULIN PTBP3 RASSF9 ZFYVE9
Column: media-6.csv--Unnamed_2403

Paper: PMC9901011 (part 9 of 9)
